Gene lists read by software from the paper's tables and supplementary files (Rummagene). Names were converted to human gene symbols, whatever the organism studied; row order is not kept.

Genes (52): SPRR1A, CLC, CAPZA2, DEFA1, MUC7, ENO1, ITM2B, TXNDC5, STATH, LCN2, FAM3B, GLOD4, ZG16B, PFKP, S100A7, H2AZ1, SERPINF2, CPE, PTGS1, HTN1, NRDC, TP53I3, S100A7A, H2AC21, KRT4, BPIFA2, BPIFB2, TFF3, TM4SF1, PRB3, S100A9, SPRR1B, TRAPPC3, ACTC1, GOLM1, KRT6A, KRT13, CA6, CST5, CSTA, SERPINB1, H3C1, ELANE, CTSL, NUCB2, CHI3L2, S100A8, CST4, DNER, CD59, MNDA, LY6D
Column: fmolb-12-1640508.nxml-TABLE_2-Protein_name

Paper: PMC12559802
